Source: Rummagene, which extracts columns of genes from supplementary tables. Genes are given as human symbols even where the study used another organism, and not in the table's order.

Genes (404): ABCA13, ABCC12, ABCC6, ABCG2, ACTB, ADAM32, ADAMTS12, ADAMTS13, ADAMTS2, ADAMTSL1, ADCY2, ADCYAP1R1, ADPRHL1, AFF1, AGFG2, AKAP13, AKIP1, AKNA, AKR1C3, ALS2CL, AMY1C, ANGEL1, ANK3, ANKRD26, AP1AR, AP4M1, ARAP2, AREL1, ARHGAP20, ARHGEF17, ARID1A, ARID1B, ASAP2, ASB15, ASB2, ATP2B4, ATP2C1, ATP6V0D1, AVL9, BACH1, BAG4, BAHD1, BHLHE22, BLTP1, BRCA1, CABIN1, CARD10, CASD1, CASKIN2, CAV3, CCDC141, CCDC83, CCR2, CD163L1, CDH6, CDH8, CDK12, CELSR3, CEP152, CFAP57, CHD4, CHD8, CHRFAM7A, CILP, CKAP2L, CNNM2, CNTNAP5, COG7, COL19A1, COL5A2, COL6A3, COL7A1, COLGALT2, COPG1, CPA4, CPT2, CR1, CR2, CRADD, CRYBG1, CTNNA2, CTNNB1, CTTNBP2NL, CUX1, CWF19L2, CYP26A1, CYP2W1, DAPK1, DCAF11, DCHS1, DCLK3, DCTN1, DDX11, DIP2C, DIXDC1, DLST, DMRT3, DNAH12, DNAH17, DNAH2, DNAH3, DNAH8, DNAJC6, DNHD1, DSP, DST, DUSP15, DYNC1H1, DYNC2H1, DZIP1L, EBF1, EIF4G3, ELOA, ELOVL3, ENAH, ENTREP1, EPB41L4B, ERBB3, ERCC5, EXO1, FAM169A, FAM178B, FAT3, FAT4, FBXO28, FBXO32, FBXO41, FCRL5, FEZF2, FGFR2, FLG, FLG2, FLRT2, FSCN1, GAB1, GATA3, GCNT2, GIGYF1, GLI1, GLI2, GLS, GLYATL1, GRM4, GTF3C5, H2AC13, HABP2, HDAC9, HDGFL1, HELZ, HEXIM2, HGF, HHAT, HIP1R, HLA-DOA, HOXC9, HPD, ICAM2, IFNK, IGFN1, IRF7, IRS1, IRX1, IST1, ITPR1, ITPR3, KCNA5, KDM4D, KHNYN, KIAA0408, KIAA1549, KIAA1671, KLHL17, KLK4, KRAS, KRT15, KRTAP26-1, KRTAP5-10, KRTCAP3, LAMB1, LDLRAD3, LENG1, LEUTX, LIG3, LRIG3, LRIT3, LRP1B, LRP2, LRRC4C, LTBP4, LZTS2, MACC1, MAGEL2, MBOAT7, MCF2L2, MDN1, MECOM, MEI1, MESP2, MIB2, MICAL3, MKI67, MLXIPL, MMS19, MPZL2, MRC1, MROH8, MRTO4, MT4, MTCL1, MUC15, MUC16, MUC17, MYBPC2, MYF5, MYH1, MYH10, MYH13, MYH6, MYH7, MYH7B, MYOM3, MYOZ3, N4BP2, NAALAD2, NCAN, NCOA6, NCSTN, NECAB2, NEURL4, NF1, NOS3, NR1D1, NR2E1, NRXN1, NTNG1, NUAK2, OBSL1, OPCML, OR2J1, OR2T12, OR4C6, OR8K3, OR8S1, ORC1, OSBPL3, OSTN, PAG1, PBX2, PCDHA1, PERP, PIK3CA, PIK3R5, PITPNM1, PJVK, PLB1, PLCL1, PLEKHG4B, PLEKHG7, PLOD3, PLPP4, PNLIPRP3, PPFIA2, PPP1R8, PRAMEF4, PRDM2, PREX2, PROCA1, PRR12, PRRC2C, PRRT2, PRTG, PTGER1, PTGES2, PTGFR, PTGR2, PTPN23, PUDP, PYDC2, QKI, RAB6B, RAD50, RAPGEF1, RAPGEF4, RASGEF1A, RELCH, RHOT2, RNF14, RP1L1, RPS6KC1, RSPO1, RTEL1, RUSC2, RYR3, SACK1E, SAMD9, SAP130, SCNN1A, SDAD1, SECISBP2L, SELL, SEMA5B, SETD1B, SGK3, SH3GL3, SHC1, SHC2, SI, SIGLEC1, SLC13A4, SLC18A3, SLC26A4, SLC37A1, SLC44A5, SLC45A2, SLC6A7, SLC9A4, SLFNL1, SLIT1, SMARCC2, SMC5, SMOC1, SMYD5, SNAP91, SOAT2, SPAG16, SPEF2, SPEN, SPHKAP, SPOCD1, STAB1, STRADA, STT3A, SUSD2, SVEP1, SYBU, SYCE1L, SYNE2, TAF11L11, TAS1R2, TBC1D14, TBCE, TBX3, TERT, TET1, TEX15, TFIP11, TG, TGFA, THOC6, TIGD1, TLN2, TMEM182, TMEM59L, TNXB, TOE1, TOPAZ1, TOR1AIP1, TP53, TPCN1, TPP1, TRIM24, TRIM32, TRIM67, TRIM71, TRPM3, TRPV6, TSPAN11, TTC13, TTC27, TTLL2, TTN, TWIST1, ULK3, UNC45B, UNC79, UTP20, VEPH1, VILL, VSTM2L, WASHC2C, WDR73, WEE1, WNT5A, WWP2, XCR1, XPO5, ZC3H4, ZFAT, ZFHX4, ZFP64, ZFPM2, ZNF184, ZNF197, ZNF217, ZNF219, ZNF337, ZNF365, ZNF469, ZNF470, ZNF503, ZNF727, ZNF800, ZNF860, ZNF880
Column: 41598_2025_90136_MOESM2_ESM.xlsx-Clonal-variants-table-Unnamed_0

Genes (308): ABCA13, ABCC12, ABCG2, ACTB, ADAM32, ADAMTS2, ADAMTSL1, ADCY2, ADCYAP1R1, ADPRHL1, AFF1, AKAP13, AKIP1, AKNA, ALS2CL, AMY1C, ANGEL1, ANK3, ARAP2, AREL1, ARHGAP20, ARHGEF17, ARID1B, ASAP2, ASB2, ATP2B4, ATP6V0D1, AVL9, BACH1, BAG4, BAHD1, BHLHE22, BLTP1, CABIN1, CARD10, CASD1, CASKIN2, CAV3, CCR2, CDH6, CDK12, CELSR3, CHD8, CHRFAM7A, CILP, CKAP2L, CNNM2, CNTNAP5, COG7, COL19A1, COL5A2, COL6A3, COL7A1, COLGALT2, COPG1, CPT2, CR1, CRYBG1, CTNNA2, CTNNB1, CTTNBP2NL, CUX1, CWF19L2, CYP26A1, CYP2W1, DCAF11, DCLK3, DCTN1, DDX11, DIP2C, DIXDC1, DMRT3, DNAH12, DNAH17, DNAH2, DNAH3, DNAH8, DNAJC6, DSP, DST, DYNC1H1, DYNC2H1, DZIP1L, EIF4G3, ELOA, ELOVL3, ENAH, ENTREP1, ERBB3, EXO1, FAM178B, FAT3, FAT4, FBXO28, FBXO32, FCRL5, FEZF2, FGFR2, FLG, FLG2, FSCN1, GAB1, GCNT2, GIGYF1, GLI1, GLI2, GLS, GRM4, GTF3C5, H2AC13, HDAC9, HDGFL1, HEXIM2, HGF, HHAT, HLA-DOA, HPD, ICAM2, IRF7, IRX1, IST1, ITPR1, ITPR3, KDM4D, KHNYN, KIAA0408, KIAA1549, KIAA1671, KLK4, KRAS, KRT15, KRTAP26-1, KRTCAP3, LAMB1, LDLRAD3, LEUTX, LIG3, LRIG3, LRIT3, LRP2, LTBP4, LZTS2, MACC1, MAGEL2, MBOAT7, MCF2L2, MDN1, MECOM, MEI1, MESP2, MIB2, MICAL3, MKI67, MLXIPL, MMS19, MPZL2, MRC1, MROH8, MRTO4, MTCL1, MUC16, MUC17, MYBPC2, MYH1, MYH10, MYH13, MYH6, MYH7, MYH7B, MYOM3, MYOZ3, N4BP2, NAALAD2, NCAN, NCSTN, NECAB2, NUAK2, OBSL1, OPCML, OR2T12, OR4C6, OR8K3, ORC1, OSBPL3, PAG1, PCDHA1, PERP, PIK3CA, PITPNM1, PJVK, PLCL1, PLEKHG4B, PLOD3, PLPP4, PNLIPRP3, PPFIA2, PRAMEF4, PREX2, PROCA1, PRR12, PRRC2C, PRTG, PTGES2, PTGFR, PTGR2, PTPN23, PYDC2, QKI, RAB6B, RAD50, RAPGEF1, RAPGEF4, RASGEF1A, RELCH, RHOT2, RNF14, RPS6KC1, RTEL1, RUSC2, RYR3, SACK1E, SCNN1A, SECISBP2L, SEMA5B, SGK3, SHC1, SHC2, SIGLEC1, SLC13A4, SLC18A3, SLC26A4, SLC37A1, SLC44A5, SLC45A2, SLC6A7, SLIT1, SMC5, SNAP91, SOAT2, SPEF2, SPEN, SPHKAP, SPOCD1, STAB1, STRADA, STT3A, SVEP1, SYCE1L, SYNE2, TAF11L11, TAS1R2, TBC1D14, TBCE, TBX3, TERT, TET1, TEX15, TFIP11, TG, THOC6, TIGD1, TLN2, TMEM182, TMEM59L, TNXB, TOE1, TOPAZ1, TOR1AIP1, TP53, TPCN1, TPP1, TRIM32, TRIM71, TRPM3, TRPV6, TSPAN11, TTC13, TTC27, TTLL2, TTN, TWIST1, ULK3, UNC45B, UNC79, UTP20, VEPH1, VILL, VSTM2L, WASHC2C, WDR73, WEE1, WWP2, XCR1, XPO5, ZC3H4, ZFAT, ZFHX4, ZFPM2, ZNF197, ZNF217, ZNF219, ZNF337, ZNF365, ZNF469, ZNF470, ZNF503, ZNF860, ZNF880
Column: 41598_2025_90136_MOESM2_ESM.xlsx-Best-peptides-table-Unnamed_0

Genes (236): ABCF1, ADPRHL1, AGPAT2, AKR1C3, ANHX, ANKRD36, ANO9, AP1AR, ARHGEF17, ARID1B, ARMCX2, ARVCF, ATM, ATP13A2, ATXN2L, AVL9, AWAT1, AZGP1, BAZ1B, BTN2A2, C12orf60, CALY, CASKIN2, CASQ1, CBX4, CCDC166, CCDC61, CD163L1, CDAN1, CDH20, CDHR5, CDK13, CGREF1, CHD8, CILP, CNNM4, COG7, COL20A1, COL4A4, COL4A6, CYP2W1, CYP39A1, CYP4F2, DAB2IP, DCAF8L2, DDN, DNAH10, DNAH5, DNAH8, DNAJC13, DYNC1H1, EDN3, EFHC2, EGFLAM, ERBB3, EVI5L, EZHIP, FAAH2, FAM171B, FBRSL1, FBXO32, FCRL5, FKBP10, FLG, FOXE1, FRAT1, FRAT2, FUCA2, GARIN5A, GIMAP5, GOLGA6L1, GP1BA, HCN1, HDAC5, HECW2, HEXIM2, HHAT, HHIPL2, HOXC9, HPD, HPN, HSD17B7, HYDIN, IER5L, IL13RA2, INPP5K, IRX4, KCNQ3, KCTD1, KDM5C, KIF16B, KIF7, KLF3, KLHL34, KMT2A, KRTAP10-7, KRTAP4-6, KRTAP5-1, KRTAP6-3, LAMB4, LAMC3, LCORL, LENG1, LGALS7B, LRP2BP, M1AP, MAP3K13, MARVELD1, MEI1, MISP3, MKI67, MLLT6, MLXIPL, MRPL28, MSN, MTA1, MTUS2, MUC12, MUC3A, MUCL3, MYC, MYEOV, NDC80, NDRG1, NECAB2, NES, NFATC2, NINL, NKX2-2, NLRP14, NRDC, NTN5, OR1S1, OR2T2, OR51I1, OSTN, OVCH1, P3H2, PALM2AKAP2, PARP3, PAX5, PCDH17, PCNT, PDE11A, PDX1, PDXP, PIGH, PIK3CG, PKD1, PKDCC, PKHD1L1, PLXNB2, POLM, PPFIA2, PRB2, PRB3, PRB4, PRG4, PRICKLE2, PRRC2A, PRRC2B, PTGER2, RAB39B, RAVER1, RBM14-RBM4, RBM33, RBM47, RCOR1, RGS22, RIMS1, RNF25, RNFT2, ROBO3, RORA, RPS15, RSPO1, RTEL1, RYK, SACK1H, SAMD4B, SAP25, SAPCD2, SCAF11, SCNN1G, SCRT1, SCYGR6, SEC14L3, SETBP1, SETD1A, SFTPA1, SGK3, SHH, SIGLEC1, SIM2, SIPA1L3, SIX5, SKIDA1, SLC25A28, SLC25A5, SLC5A7, SLCO4A1, SLIT1, SLX4, SNRNP200, SPN, STRADA, SV2A, SYPL2, TAS1R2, TBC1D10C, TCERG1, TCF20, TELO2, TENT4A, TERT, TLE1, TMC6, TMEM229A, TOPAZ1, TP53, TRIM55, TRIOBP, TRNP1, TRO, TTC13, UBTF, VSX2, VWF, ZAN, ZFHX4, ZFTA, ZMIZ2, ZNF449, ZNF462, ZNF837, ZNF839
Column: 41598_2025_90136_MOESM2_ESM.xlsx-GI0206001-GI0206010-Gencode_34_hugoSymbol

Genes (215): ADGRL1, AEBP1, AIFM1, AKR1C3, AREG, ARHGEF17, ARX, ATM, ATXN2L, AVL9, BEND4, C4orf54, CACNA1E, CBARP, CBX6, CCDC138, CCDC61, CD163L1, CDAN1, CHD8, CIROP, CNNM2, COG7, COL4A4, CTBS, CYP2W1, CYP4F2, DCAF15, DCP1A, DCUN1D2, DDN, DDX21, DDX60, DEDD2, DIDO1, DISC1, DISP2, DLGAP3, DNAAF8, DNAH5, DNAH8, DNAJC13, DRC7, EFHD2, ELMO2, EMP3, EMSY, ERBB3, ERMAP, ESX1, EXT1, FAM171B, FAM186A, FASTKD3, FBRSL1, FBXO32, FCRL5, FLG, FOXD4L1, FRAT2, GAA, GAS6, GATAD1, GNAS, GOLGA6L1, GP1BA, GP1BB, GPR6, GTF3C1, GUCY1A2, HDAC5, HECA, HELZ2, HERC6, HEXIM2, HFE, HHAT, HOXC9, HPD, HSD17B7, IER5L, IGFBP2, IL13RA2, INF2, IPO9, IRX3, IRX4, KCNU1, KIF21B, KIF3C, KLHDC9, KLHL34, KRTAP10-9, KRTAP5-11, KRTAP5-2, LENG1, LIG4, LORICRIN, LRP2BP, MAP3K13, MEI1, METTL21C, MEX3D, MICAL2, MINPP1, MKI67, MLXIPL, MMEL1, MOCS2, MPZ, MSN, MST1, MTUS2, MTX1, MUC12, MYC, NAA16, NECAB2, NES, NICOL1, NLRP12, NLRP14, NRG3, NTPCR, NTSR2, NYAP2, OBP2B, OR2T2, OR51I1, OR6F1, OSTN, PAN3, PARD6G, PAXBP1, PCDH17, PDE11A, PELP1, PERM1, PFKP, PIK3R4, PIP4P2, PITPNM1, PKHD1L1, PLXNB2, POLG, POMGNT2, PPFIA2, PPP1R13L, PPP4R3A, PRAM1, PRB1, PRB2, PRG4, PRRC2A, PTGER2, PXDN, RAB11FIP5, RAB39B, RAD54L2, RBM14-RBM4, RCOR1, RGS22, RNASEH2B, RNFT2, RSPO1, RTEL1, SACK1H, SALL1, SCARF2, SCNN1G, SCRT1, SEC16B, SERPINE3, SFTPA1, SGK3, SIM2, SLC22A31, SLC4A11, SLC4A5, SLIT1, SP8, SPN, STK38, STK39, STRADA, TAS1R2, TCERG1, TCF20, TENT4A, TERT, TMEM271, TOPAZ1, TOX3, TP53, TRIOBP, TRNP1, TTC13, UBE2Q1, UNCX, URB1, USP7, VWF, WBP1L, WDR81, XK, ZAN, ZBTB10, ZFHX3, ZFHX4, ZFP36L2, ZFTA, ZMYM5, ZNF281, ZNF837, ZNF862
Column: 41598_2025_90136_MOESM2_ESM.xlsx-GI0206001-GI0206019-Gencode_34_hugoSymbol

Genes (317): A1CF, ABHD3, ABLIM1, ACAN, ACR, ACVR1, ADAMTS10, ADAMTS12, ADAMTS2, ADAMTS9, ADCY2, ADPRHL1, ADRA1D, ANAPC1, ANAPC2, ANGEL1, ANKRD30B, AOX1, AP1AR, AQP7, ARAP2, ARHGAP24, ARHGAP27, ARHGEF28, ARID2, ARMH4, ASCL1, ATF7IP2, BFSP1, BIRC6, BNC1, BOD1L1, BOP1, BPTF, C10orf88, C10orf95, C16orf54, C19orf38, C1QB, C2CD5, CA9, CABIN1, CASZ1, CCDC138, CCDC141, CCDC166, CCDC83, CD40LG, CELSR2, CEP126, CEP152, CEP55, CHIC1, CIROZ, CLIC6, CLMN, CNIH1, CNPPD1, CNTN2, COL18A1, COL19A1, COL27A1, COL4A1, COL4A6, COL8A1, COLGALT2, COPG1, COPS8, CPD, CPT2, CSMD1, CTCFL, CTNNA2, DCAF1, DHX37, DST, DYNC1H1, DYNC2H1, EBF1, EIF4EBP1, ENPP2, EPHX2, EPN1, ERBB3, ERC2, ERCC5, ERMARD, EXOC3L2, EXOSC1, EZHIP, FAM170A, FAM178B, FAM193A, FAM193B, FAM47C, FAT4, FBXO46, FCGBP, FKBP3, FLII, FLRT2, FRMD4B, GALNT12, GARNL3, GAS2L3, GEMIN2, GJB1, GOLGA6L1, GOLGA6L2, GP1BA, GPR6, GTF3C5, HAP1, HAPLN4, HCFC1, HDGFL1, HEMK1, HINT2, HLA-G, HOMEZ, HOXC11, ICAM2, IFNL3, IGSF9, INSRR, IPO9, IRGC, IRS1, ITPR1, ITPR3, JAG2, KBTBD11, KCNA5, KCNJ9, KDM4D, KHNYN, KIAA1549, KIF20B, KLHL17, KLHL30, KPLCE, KRTAP10-10, KRTAP26-1, KRTAP4-3, KRTAP5-1, LAMB4, LAMP2, LARP4, LIG3, LOXHD1, LRP1, LRRC26, LRRCC1, LYSMD4, MAFA, MAGEB2, MAGEC1, MAGEE1, MARF1, MAVS, MBD5, MDFIC, MDN1, MICAL3, MINK1, MLXIPL, MTCL2, MTCL3, MUC12, MUC16, MUC3A, MUC5AC, MYEOV, MYH10, MYLK, MYO15A, MYO15B, MYO16, MYOZ3, NAALAD2, NEURL4, NF1, NFATC2, NICOL1, NKX2-3, NLRP2, NMBR, NOCT, NOP2, NRAP, NT5E, NUAK2, NUP62, OR51I2, OR5K3, OR8K3, OSBPL3, OTUD7A, PAG1, PARP10, PAX4, PCDHB6, PEX12, PHOX2B, PHRF1, PIK3CG, PLCL1, PLEKHA5, PLEKHG4B, PLOD3, POTEC, PPP1R26, PPP1R9A, PPP4R3A, PPP4R3B, PPP6R1, PRAG1, PRAMEF4, PRR14, PRRC2C, PRRT4, PRSS23, PRTG, PSKH1, PTCH2, PTPRU, PTPRZ1, PYDC2, RAD54L, RAPGEF6, RARA, RCOR1, RFX1, RLN1, RXFP1, RYR2, SAMD9, SCNN1D, SCYL2, SEC16A, SELL, SEZ6L, SFRP5, SHC3, SKOR1, SLAMF7, SLC12A9, SLC26A4, SLC37A1, SLC44A5, SLC6A7, SLC7A10, SLC9B2, SMARCA1, SMARCAL1, SMARCD1, SNAPC4, SOAT2, SPRED1, SPRR5, SRCAP, SRPK2, SRPX2, SYNE2, TAS2R38, TCHH, TENM4, TESPA1, TEX13D, TLE2, TMEM182, TNNI2, TP53, TRAK2, TRIM24, TRIM71, TRIM9, TRPM3, TRPV1, TRUB1, TSGA10, TSPAN11, TTC16, TTC27, TTC28, TUBGCP6, TWIST1, UBXN10, UHMK1, UMODL1, UNC45B, UNCX, USP35, VCAN, VGF, VIPAS39, VSIG8, WNK3, XK, XKR4, XKR6, YBX3, ZAN, ZC3H18, ZCCHC14, ZDBF2, ZFPM2, ZMIZ1, ZNF132, ZNF185, ZNF205, ZNF217, ZNF282, ZNF300, ZNF800, ZNF835, ZNF860
Column: 41598_2025_90136_MOESM2_ESM.xlsx-GI0206002-GI0206011-Gencode_34_hugoSymbol

Genes (340): AAK1, ABHD8, ABLIM2, ACTN1, ADAMTS12, ADAMTS2, ADAMTS9, ADCY2, ADGB, ADPRHL1, AGBL5, AJM1, ALDH3B1, AMIGO1, ANGEL1, ANGPTL6, ANKRD30B, AP1AR, AP4B1, AQP7, ARAP2, ARFGEF3, ARID1A, ARMH4, ASIC2, ASTN2, BARHL1, BIRC6, BNC1, BOD1L1, BOP1, C10orf95, C2CD5, C4orf50, C6orf132, CABIN1, CABP4, CACNA1G, CACNA1H, CBARP, CCDC141, CCDC83, CCM2L, CD177, CD40LG, CDH24, CEP152, CERS6, CFC1, CGB1, CGREF1, CIC, CILP, CKB, CLIC6, COL18A1, COL19A1, COL5A3, COLGALT2, COPG1, COPS8, CPD, CPEB2, CPSF1, CPT2, CTF1, CTNNA2, CXXC4, CYS1, DCAF1, DCDC2B, DGKA, DGKK, DISC1, DISP2, DNAH10, DYNC1H1, DYNC2H1, EBF1, EIF2AK1, ENPP2, EPN1, EPPK1, EPS8L1, EPS8L2, ERBB3, ERC2, ERCC5, ERN1, ESPL1, ESX1, EXOC3, FAM178B, FAT4, FBRS, FBXL16, FLRT2, FNDC1, FOXE3, FOXG1, FOXL2, FRAT1, FRAT2, FUT4, FZD8, GABBR1, GARNL3, GARS1, GGN, GJB1, GOLGA6L2, GPC2, GRM3, GSE1, GSX2, GTF3C5, HAPLN4, HCFC1, HDGFL1, HELLS, HHATL, HINT2, HIVEP2, HLA-B, HLA-G, HNRNPAB, HOXC11, HS3ST5, HSF1, HSPA6, ICAM2, IFNL3, IGFBP2, IGFN1, IGSF9, IL17RE, INPPL1, INSL6, INTS5, IPO9, IRS1, ITPR1, ITPR3, KCNA5, KCNG2, KCTD1, KCTD16, KDM2A, KDM4D, KHNYN, KIAA0408, KIAA1217, KIAA1549, KIAA1549L, KIF1A, KIF7, KLHL17, KLHL24, KNL1, KRT86, KRTAP10-3, KRTAP26-1, KRTAP5-1, LAMA5, LAMP2, LGALS3, LHCGR, LIG3, LTBP3, LTN1, MAGEA12, MAP10, MAP2K1, MBD3L2, MEX3C, MICAL3, MLXIPL, MOCS2, MPG, MT1H, MTCL2, MTMR3, MUC12, MUC16, MYEOV, MYH10, MYO15B, MYO18A, MYO1F, MYOZ3, NAALAD2, NAGPA, NALCN, NALF1, NDRG1, NEFH, NELFB, NF1, NINL, NKX2-2, NLRC3, NOBOX, NPLOC4, NUAK2, NUP93, NUPR2, OLFML3, OR10G7, OR10G8, OR10H5, OR1S1, OR52B6, OR8K3, OSBPL3, PAG1, PARD6G, PERM1, PHRF1, PIWIL3, PLCL1, PLEKHG2, PLEKHG4B, PLOD3, PRAG1, PRAMEF4, PRG4, PRICKLE2, PRRC2C, PRTG, PSG11, PTPRS, PTPRZ1, PYDC2, QRICH2, RAB11FIP5, RAD51AP2, RAD54L, RANBP9, RAPGEF6, RARA, RIN2, RNF208, RNFT2, RPS6KA1, RPTN, RRBP1, RRP12, RXRB, SAAL1, SAMD9, SCARF1, SCRT1, SCYGR6, SELL, SELPLG, SETD1A, SETD1B, SKIDA1, SLAMF7, SLC17A1, SLC19A2, SLC22A17, SLC26A4, SLC37A1, SLC39A4, SLC44A5, SLC6A7, SMARCA1, SMARCA4, SMOX, SOAT2, SOX1, SPRR3, SPRR5, SRPK2, SRPX2, SSH2, STAT5A, STK39, STUM, SYNE2, TAF11L12, TARDBP, TCHH, TENT4A, TESPA1, TEX13D, TLX3, TMEM107, TMEM182, TNFRSF21, TOB1, TP53, TPRX1, TRIM24, TRIM46, TRIM66, TRIM71, TRIOBP, TRNP1, TRPM3, TRPV1, TSPAN11, TSPAN7, TSPYL2, TTC16, TTC27, TTC28, TWIST1, TXNDC2, UBAP1L, UBB, UHMK1, UMODL1, UNC45B, USP20, USP49, VLDLR, VSIG8, VWCE, WDR73, WDR90, WIZ, XPNPEP3, YBX3, ZAN, ZEB1, ZFP92, ZFPM2, ZMIZ1, ZNF132, ZNF185, ZNF217, ZNF281, ZNF282, ZNF300, ZNF598, ZNF800, ZNF860, ZSWIM9
Column: 41598_2025_90136_MOESM2_ESM.xlsx-GI0206002-GI0206020-Gencode_34_hugoSymbol

Genes (305): ABCA13, ABCA4, ACAN, ADAM32, ADAMTS16, AFF3, AKAP8L, ANKHD1, ANKRD27, ANKRD36, ANKRD62, AOAH, APOB, APOBR, ARHGAP5, ASH1L, ASPM, ASXL3, ATF7IP2, AXDND1, AXL, BAG6, BAZ1B, BAZ2A, BCHE, BDP1, BLTP3A, BMP6, BNIP5, BRICD5, BRINP1, BUD13, C4orf54, CA11, CA3, CACNA1H, CAPRIN2, CCDC158, CCER2, CCM2L, CD300A, CDCA2, CDH23, CDHR5, CDK16, CDK19, CEBPE, CENPI, CEP164, CFAP251, CFAP61, CHD4, CHD7, CHSY3, CITED2, CLDN14, CLEC9A, CNNM2, COL6A5, COL9A3, CPEB4, CPZ, CROCC2, CSF1, CSMD1, CTBP2, CTDSP2, DCAF15, DCBLD2, DCHS2, DEF8, DENND2A, DHX8, DLX2, DMRT2, DNAH2, DNASE1L3, DSCAM, DST, DTD1, DUSP9, ECM1, EFCC1, EGR3, EIF2AK3, EIF2S3B, EMG1, EML2, ENAH, ERBB2, EXT2, FAM186A, FAM219A, FARSA, FAT4, FBLIM1, FBXW7, FCRL3, FERD3L, FKBP10, FOXD2, FOXO3B, FPR1, FXR2, FZD4, GAB1, GABRG1, GALNT6, GALR2, GBP4, GBP7, GCFC2, GCH1, GNAS, GPC2, GPR137B, GPR161, GRHL1, H1-8, HGF, HHIPL2, HLA-G, HMCN1, HOXA4, HRC, HSF1, HYAL4, IFI27L2, IGDCC4, IL16, IPPK, IRX4, JADE2, KASH5, KCNH4, KCNK7, KMT2D, KRT2, KRTAP4-8, KRTAP5-8, LAMA1, LARP1, LENG1, LMTK2, LMTK3, LONRF1, LORICRIN, LRP12, LRP3, LRP8, LRRC14, LRRC56, LRTM3, MAB21L1, MAP3K10, MAP3K11, MBD3L3, MBD5, MCF2L2, MED1, MED24, MGRN1, MICAL2, MID1, MIIP, MPHOSPH6, MTCL1, MTCL2, MTFR1L, MTNR1A, MTX1, MUC12, MUC22, MYH3, NAGPA, NDRG1, NECTIN2, NEFM, NELL1, NEUROD4, NIFK, NKX2-5, NOS1, NOSIP, NPHS1, NPIPB11, NPR3, NRBP2, NRXN2, NT5E, NUPR2, OPCML, OR10H2, OR5B12, PACS1, PANK1, PDE3A, PDGFRL, PEAR1, PHACTR4, PIK3CA, PIP4P2, PLCG1, PLPPR3, PLXNC1, PLXND1, PNMA6E, PPP1R3A, PRB2, PRB3, PRDM2, PRG4, PRH2, PRR12, PSG5, PXDNL, RANBP9, RAPGEF4, RBBP9, RBMS3, RCOR3, RCSD1, REV3L, REXO1, RNF150, RNF225, RTL5, RTP5, SCARF2, SCN1A, SCRN2, SELP, SELPLG, SERPING1, SETX, SFRP5, SGPP2, SHANK1, SHBG, SIRT1, SKIDA1, SLC12A5, SLC13A3, SLC22A7, SLC25A34, SLC25A41, SLC25A53, SLC3A2, SLC41A3, SLC4A10, SLC67A2, SMC6, SPAG17, SPATA31H1, SPNS2, SPRED2, SPTB, SRRM3, SRSF4, STAT5A, STUM, SUPT6H, SYNE1, TACC2, TBX6, TCHH, TGOLN2, TMC6, TMEM158, TMEM278, TMPRSS6, TNC, TP53, TPR, TRIM71, TRIO, TTN, UBP1, UBR5, UNC13C, UNC79, UNC80, UPF2, USP35, VASH1, VCF1, VILL, WIF1, WIZ, WNK2, WNT7B, WWC1, YARS2, YBX1, ZACN, ZBTB4, ZC3H4, ZFTA, ZNF219, ZNF469, ZNF510, ZNF608, ZNF653, ZNF829, ZYX
Column: 41598_2025_90136_MOESM2_ESM.xlsx-GI0206003-GI0206012-Gencode_34_hugoSymbol

Genes (285): ABCA13, ADAM18, ADAM32, ADAMTS16, AFF3, AHDC1, AMER1, ANK2, ANKHD1, ANKRD18A, ANKRD62, ANO8, ANTXR2, APOB, ARID1A, ARX, ASH1L, ASXL3, ATF5, ATMIN, ATXN7, BAZ2A, BCAM, BCHE, BDP1, BEGAIN, BLTP3A, BTBD17, C19orf47, C1QTNF4, CA3, CACNB2, CAPRIN2, CCDC71L, CCDC9B, CD300A, CDCP2, CDHR5, CDK5R2, CENPK, CEP164, CFAP119, CFAP251, CFAP46, CFAP61, CHD7, CHD8, CLCA4, CLDN14, CNNM2, COL16A1, COL17A1, COL5A3, COL6A5, COL8A2, COL9A3, CPAMD8, CRAT, CREB3, CROCC2, CRYGB, CSMD1, DCAF8L2, DCBLD2, DCHS2, DEAF1, DEDD2, DENND2A, DIS3L2, DLG3, DNAH2, DST, DTD1, EBLN2, ECM1, EHMT2, EIF2AK3, EIF2S3B, EIPR1, EMG1, EML2, EPAS1, EPPK1, EPSTI1, ERBB2, ERICH3, EXOC8, EXT2, FAM47C, FARSA, FBLIM1, FERD3L, FMN2, FOXO3B, FPR1, FXR2, FYB1, GAB1, GABRG1, GALNS, GALR2, GCFC2, GCH1, GPANK1, GPR153, GRHL1, GRM4, HGF, HLA-DOA, HLA-G, HNRNPDL, HPX, HRC, HYAL4, IFI6, IK, IPPK, ISLR2, JADE2, KCNN2, KLHL5, KMT2D, KRT76, KRTAP10-3, KRTAP10-4, KRTAP4-11, LAMA1, LENG1, LILRB1, LMTK2, LMTK3, LORICRIN, LOXL2, LRP12, LRP2, LRP3, LRP8, LRRC14, LRRC41, LRTM3, MAFA, MAP3K10, MAP3K11, MATN3, MBD2, MED12L, MED24, MEGF10, MGRN1, MICAL2, MIGA1, MIIP, MMP24OS, MPHOSPH6, MRC1, MTCL1, MTFR1L, MUC12, MX1, MYH3, MYO15B, NAGPA, NCOA3, NEB, NECTIN1, NECTIN2, NEFM, NELL1, NES, NGEF, NIPBL, NKX2-5, NOSIP, NPHS1, NPIPB5, NPW, NRDC, NT5E, NWD2, NYAP1, OGFR, OPCML, OS9, PDE3A, PGBD2, PHLDB3, PIK3CA, PIP5K1C, PLCG1, PLEKHG4B, PLPPR3, PLXND1, PPP1R3A, PPP2R3A, PRB2, PRB3, PRDM2, PRG4, PSG5, PTPRS, QRICH2, RAB11FIP5, RAPGEF4, RBM33, RBM38, RBMS3, RCOR3, RFX7, RHOU, RIMBP2, RPTN, RTF1, RXRB, SAPCD2, SBNO2, SCARF2, SEC24C, SELP, SERPING1, SFRP5, SGPP2, SH3RF3, SHANK1, SHF, SHH, SLC13A3, SLC16A3, SLC22A7, SLC25A34, SLC25A41, SLC25A53, SLC33A1, SLC3A2, SLC45A4, SLX4, SMC6, SMOX, SOX13, SP4, SPATA31H1, SPNS2, SPRED2, SRSF4, SULF1, SUPT6H, TCHH, TCP11L1, THOC1, TMC6, TNC, TP53, TPRX1, TST, TTLL11, TTN, U2AF2, UBP1, UBR5, UNC13C, VARS1, VASH1, VIL1, WASL, WIF1, WIZ, WNK2, WNT7B, YBX3, ZACN, ZAN, ZBTB4, ZC3H11A, ZFTA, ZNF280A, ZNF341, ZNF541, ZNF574, ZNF598, ZNF608, ZNF628, ZNF653, ZNF66, ZNF837, ZNF862, ZSCAN23
Column: 41598_2025_90136_MOESM2_ESM.xlsx-GI0206003-GI0206021-Gencode_34_hugoSymbol

Genes (271): ABCC12, ABCG2, ABHD17C, ADAMTS1, ADAMTS8, ADRB1, AFF1, AGFG2, AGO2, AGPAT2, AHDC1, AKAP1, AKAP13, AKNA, ALS2CL, ANK3, APC, AREL1, ARL6IP4, ARMCX4, ASCL1, ASPN, ATF2, BACH1, BAG6, BAZ1B, BCAN, BCL2L11, BICRA, BMP6, BRCA1, C2orf72, C4orf50, CACNA1B, CAPN1, CASZ1, CCDC102B, CCER2, CDAN1, CDHR5, CDX1, CFAP46, CFAP74, CHRFAM7A, CILP, CIROZ, CLCN7, CLEC16A, CLEC1A, CNTNAP5, COA7, COL16A1, COL20A1, COL6A3, CORO2A, CPEB2, CR1, CR2, CREBZF, CTNND2, CWF19L2, CXADR, CYBA, CYP26A1, DCAF8L2, DCBLD2, DDX11, DEF8, DEK, DIS3L2, DMPK, DMRT3, DNAH2, DNAH5, DNAJC2, DUSP15, DUSP16, ECPAS, EFCAB5, EFR3B, EHBP1, ELOA, ELOVL3, ENTREP1, EPAS1, EPHB4, EPHB6, EPPK1, ERN1, ESPL1, F5, FAHD2A, FANCE, FBRS, FNDC1, FOXA1, FOXD2, FOXP4, GAB1, GABRQ, GCNA, GCNT2, GID4, GIGYF2, GLI1, GNAS, GPAT2, GPR101, GPR6, GRINA, GRM5, HLA-DOA, HMGB1, HOXC10, HSD11B1L, HSP90B1, HTR3B, INAVA, INCENP, IRF7, KCNK12, KIAA1210, KIAA1671, KIF26A, KIRREL2, KRTAP12-2, KRTAP5-10, KRTAP5-5, KRTAP5-7, LAMA5, LDLRAD3, LMTK3, LRIT3, LRP1, LRP1B, LRP2, LRRC4C, LRRC56, LTBP4, LYSMD4, MAF, MAGEC1, MAGEE1, MAMLD1, MAZ, MCF2L2, MDN1, METTL23, MGA, MLLT1, MROH8, MTX1, MUC3A, MYC, MYH7, MYH7B, MYLK, MYO18A, NANOS1, NBEAL2, NCOA6, NEU2, NISCH, NLRP6, NR2E1, NRXN1, OBSCN, OPCML, OR10H2, OR2J1, OR2J2, ORC1, PBX1, PCM1, PCNX3, PEG3, PELP1, PHLPP1, PITPNM1, PJVK, PLEKHG4B, PLEKHG7, PLXNA2, PLXND1, POMT2, PORCN, POU2F1, PRB2, PREX2, PRKCD, PRPF6, PRR12, PRRT2, PSME4, PTGER1, PTGFR, QKI, RAB19, RABIF, RALGAPB, RAPGEF1, RASGEF1A, RBM47, RELCH, RFX7, RNF208, RPTN, RTN4RL2, SAAL1, SACK1H, SAXO2, SCAF11, SELPLG, SETD1A, SHC2, SHCBP1L, SHROOM1, SIGLEC1, SLC12A5, SLC22A9, SLC25A41, SLC25A53, SMARCA5, SMOC1, SON, SPAG16, SPEN, SPN, SPOCD1, SPOCK3, SPTY2D1, SRP72, SVOP, SYNPO2, TBC1D10C, TBX3, TCERG1, TCHH, TCTA, TET1, TEX15, TFIP11, TLX1, TMEM200C, TMEM74, TNRC6B, TOE1, TOGARAM2, TOR1AIP1, TP53, TRIB1, TRIM46, TRPV6, TSLIG3B, TTLL2, UBN2, USP35, VN1R1, VPS9D1, VSIG8, WEE1, XCR1, ZFAT, ZFP92, ZNF365, ZNF469, ZNF517, ZNF589, ZNF638, ZNF776, ZSWIM9
Column: 41598_2025_90136_MOESM2_ESM.xlsx-GI0206004-GI0206013-Gencode_34_hugoSymbol

Genes (312): ABCB8, ABCC12, ABCG2, ABI3BP, ADAMTS13, ADGRV1, ADRA2C, AFF1, AGFG2, AGPAT2, AKAP13, AKNA, ALDH1A3, ALPP, ALS2CL, ANGPTL6, ANK3, ANO1, AREL1, ARHGEF10, ARHGEF26, ARSI, ASCL1, ATG9B, BACH1, BAHCC1, BAZ1B, BCAN, BECN1, BIK, BMP6, BRCA1, BTBD1, BTBD6, C14orf39, C16orf86, C1QB, CACFD1, CACNA1E, CAPN1, CARM1, CDAN1, CDHR5, CDK2AP2, CENPH, CEP290, CFAP46, CFAP65, CHAC1, CHD7, CHERP, CHRFAM7A, CILP, CIROZ, CLEC1A, CLIC6, CNTLN, CNTNAP5, COA7, COL16A1, COL4A6, COL6A3, COL6A5, COL7A1, CR1, CR2, CREBZF, CRYBG2, CTNND2, CWF19L2, CX3CR1, CYP26A1, CYP2D6, DDX11, DEF8, DEK, DGKK, DIAPH1, DISC1, DMKN, DMPK, DMRT3, DNAH2, DNAJC2, DOCK6, DRD4, DSPP, DTX3, DTX4, DUSP15, DUSP16, EFCAB5, EFR3B, ELOA, ELOVL3, ENTREP1, EPAS1, EPS8L2, ERICH3, ESR1, ETV5, EVX2, FAM186A, FAM47C, FAM78B, FANCE, FMN2, FNDC1, FOXD2, FZD2, FZD8, GABPB2, GABRQ, GAS6, GCNA, GCNT2, GLMP, GMCL2, GNAS, GPAT2, GPLD1, GPR101, GPR107, GRIN3B, GSG1L, H1-1, HIC2, HK3, HLA-DOA, HMGB1, HOXC10, HSP90B1, HSPB6, HTRA2, IFITM3, IGFALS, IL13RA1, INCENP, INHBA, IPO9, IRF7, JAG2, KCNK3, KCTD21, KDM3B, KIAA1210, KIAA1671, KIF16B, KNOP1, KRT2, KRTAP4-11, KRTAP5-10, KRTAP5-11, LDLRAD3, LIG4, LORICRIN, LRIT3, LRP1, LRP1B, LRP2, LRRC4C, LSR, MAGEL2, MAML1, MCF2L2, MEGF6, MMP24OS, MROH8, MSANTD2, MTNR1A, MUC5AC, MUCL3, MYC, MYEOV, MYH7, MYH7B, MYO18A, NANOS1, NAP1L5, NCOA6, NDRG1, NEB, NEFH, NOTCH1, NPHS1, NPIPB2, NPIPB5, NPR1, NR2E1, OGFR, OPCML, OR10G8, OR1N2, OR1S1, OR2J1, OR2J2, OR52D1, ORAI3, ORC1, PCDHA10, PCNX3, PDZD9, PDZK1, PELP1, PGBD2, PITPNM1, PJVK, PLAAT3, PLEKHG4B, PLEKHG7, PRB2, PRDM13, PREX2, PRG4, PRPF3, PRR12, PRR36, PRRT2, PSME4, PTGER1, PTGFR, PWWP2B, QKI, RAB11FIP5, RABIF, RALGAPB, RAPGEF1, RASGEF1A, RBCK1, RBM14-RBM4, RBM47, RELCH, RNF169, RNF19B, RNF44, RPTN, RUSF1, SACK1H, SATL1, SHCBP1L, SIGLEC1, SIRPA, SKI, SLC12A5, SLC12A9, SLC25A53, SLC2A6, SLC45A4, SLC4A5, SLX4, SMARCA5, SMOC1, SNAPC4, SPAG16, SPATA31H1, SPEN, SPOCD1, SPON2, SPRR5, SPTY2D1, SRCAP, STARD13, STAT5A, STUM, SVOP, SYNE2, TBC1D10C, TBX3, TCHH, TET1, TEX15, TFAP4, TFDP3, TFE3, TFIP11, TMEM158, TOE1, TOGARAM2, TOR1AIP1, TP53, TPRX1, TRIM26, TRO, TROAP, TRPV6, TSLIG3C, TSPYL5, TTLL2, UMODL1, USP22, USP35, VPS18, VSIG8, WASL, WDR97, WEE1, WNK4, XCR1, ZAN, ZC3H4, ZFAT, ZFP92, ZFTA, ZNF185, ZNF266, ZNF326, ZNF365, ZNF469, ZNF589, ZNF638, ZNF91, ZSWIM9
Column: 41598_2025_90136_MOESM2_ESM.xlsx-GI0206004-GI0206022-Gencode_34_hugoSymbol

Genes (243): ABCC6, ABCF1, ABLIM2, ACP4, ADARB2, ADGRF3, ADRA1D, ADRB1, AGPAT2, AKAP13, AMPD1, ANK2, APC, APOBR, ARHGAP36, AWAT1, B4GALNT3, BAHCC1, BAZ1B, BCORL1, BEX1, BICRA, BLTP1, BPTF, C1QB, C4orf50, CACNA1A, CAPN6, CCDC61, CD22, CDAN1, CDH8, CHPF2, CIROP, CLCA4, COL11A1, COL20A1, COL9A2, COQ8A, CPD, CR2, CRCT1, CTSD, CUBN, CUX1, CX3CL1, CYP11B1, DCBLD2, DDX47, DISP1, DLC1, DLST, DSC3, DTX3, DUSP22, E2F4, ENAH, ENDOG, EPPK1, ERICH3, EZHIP, FAM170B, FAM186A, FLNB, FMN2, FRAT2, FRMD4A, FSIP2, GARNL3, GATAD1, GEMIN2, GLI1, GLI2, GMPR, GOLGA6L22, GPC2, GTF2I, GTSF1, HABP2, HELZ2, HES1, HIPK3, HNF1A, HOXA13, HOXA4, IFNK, INPPL1, IRX4, JADE3, JUND, KCNH8, KCTD6, KHSRP, KLF1, KLHDC8B, KRTAP10-3, KRTAP4-16, KRTAP4-4, KRTAP5-8, LAMA2, LCN10, LONP2, LORICRIN, LRP1, LRRC41, LYVE1, MAGEL2, MAN2C1, MAP3K11, MED14, MED6, MED9, MEIOC, MEIS3, MEX3A, MGAM, MIB2, MMP10, MOCS1, MROH9, MRPL2, MRTFA, MTRFR, MUC15, MUC16, MUC22, MUC3A, MYBPC2, MYH13, MYH6, MYO16, MYO18A, NAB2, NAV1, NAXE, NCAPD3, NCSTN, NDRG1, NDUFC2, NES, NKX2-3, NLRC5, NOM1, NTSR2, NUBPL, NUP35, ODF1, OR2T2, OR6C65, OR6Y1, OTUD4, OTUD6B, OXCT2, P3H2, P3H3, PAN3, PCDHB2, PDE4DIP, PIP4P2, PLOD2, PLPPR5, PLXNA3, PMEPA1, PNMA3, PNMA6E, PNMA6F, POTEH, PPP1R13L, PRB2, PRDM9, PRF1, PRRC2A, PTH2, PTPRO, RAB19, RAB42, RAD51AP2, REDIC1, RFPL3, RIF1, RNF207, RPS15, RSBN1, S1PR4, SACK1E, SECISBP2L, SEMA5B, SETD5, SH3GL3, SHANK1, SHISA2, SI, SLAMF7, SLC22A17, SLC25A34, SLC9C2, SLCO1C1, SLITRK3, SNX32, SPRR1B, SPTB, SPTY2D1, STARD13, STAT5A, STUM, SUGT1, SUSD2, SVOPL, TACC2, TAF2, TARS1, TCHH, TFDP3, THAP9, TLE4, TNC, TNK2, TP53, TRAPPC6B, TRIM33, TRIOBP, TRIP10, TRPV1, TTN, TYK2, USH2A, WASHC2C, WDR6, WDR81, WNK4, WWP2, YBX3, ZAN, ZBTB47, ZBTB7C, ZCCHC14, ZMYM5, ZNF16, ZNF469, ZNF578, ZNF689, ZNF777, ZNF862
Column: 41598_2025_90136_MOESM2_ESM.xlsx-GI0206005-GI0206014-Gencode_34_hugoSymbol

Genes (220): ABCC6, ADARB2, ADGRF3, AFF3, AGBL5, AJAP1, AKAP13, AMPD1, APC, ARMC9, AXL, B3GNT5, B4GALNT3, BAZ1B, BCL3, BCORL1, BEX1, BHLHE23, BICRA, BLTP1, BMP6, BPTF, BSN, C1S, C4orf50, CAMTA2, CAPN6, CCDC61, CDAN1, CDH8, CDHR5, CEBPA, CEL, CFAP65, CHPF2, CHRD, CLCA4, CNTROB, COL8A2, CRAMP1, CUBN, CUX1, CX3CL1, CYBA, DCAF8L2, DCBLD2, DCP1B, DGKA, DISC1, DLST, DSC3, DTX3, EFHD2, EFNB2, EML2, ENAH, ENDOG, ERICH3, FAM170B, FAM53A, FOXC1, FRAT2, FRYL, GDF6, GEMIN2, GLI1, GOLGA6L22, GPR6, GRIN3B, GSG1L, GTF2I, GTF3C1, GTSF1, HABP2, HES1, HIPK3, HLCS, HNF1A, HRCT1, HTR3C, IFI16, IFNK, IPO7, IRX4, JADE3, JAK3, KCNU1, KDELR2, KIAA0586, KIF11, KIF13A, KIF19, KLF18, KMT2D, KRT1, KRT10, KRT79, KRTAP12-2, KRTAP4-11, KRTAP9-6, LHCGR, LRP1, MAGEF1, MBD6, MEAK7, MED6, MGAM, MIB2, MIDEAS, MMP10, MMP17, MRPS34, MUC15, MUC16, MUC3A, MYBPC2, MYH1, MYH13, MYH6, MYL1, MYO18A, NCSTN, NDRG1, NDUFC2, NECTIN3, NES, NKX6-2, NLRC5, NRAS, OR2T2, OR6Y1, OR8U3, OSBPL7, OTUD7A, PALM2AKAP2, PARP10, PCDHB13, PCDHB2, PDE4D, PELP1, PIP4P2, PLEKHA4, PLPPR5, PLXNA3, PRAMEF11, PRB2, PRG4, PRR12, PSMC4, PTPRO, QRICH2, R3HDM4, RAD51AP2, RASSF6, RETREG2, RNF223, RPL6, SACK1E, SALL3, SEC16B, SEMA5B, SH3BP4, SH3GL3, SHANK1, SHH, SHISA2, SI, SIX3, SLAMF7, SLC16A1, SLC16A11, SLITRK3, SNRPD1, SNX32, SOX18, SP140, SP9, SPN, SPRR5, SPTB, SPTY2D1, SRRM4, STAT5A, SUGT1, SUSD2, TAF2, TAL1, TCHH, THAP9, TIA1, TM4SF4, TMPRSS2, TNFAIP2, TOP3A, TP53, TRERF1, TRIM66, TRIP10, TRMT1, TTN, URI1, VCPIP1, VPS9D1, WASHC2C, WNK4, WWP2, XKR3, YLPM1, ZAN, ZC3H18, ZMYM5, ZNF185, ZNF341, ZNF469, ZNF493, ZNF579, ZNF689, ZNF837, ZNF853, ZNF865
Column: 41598_2025_90136_MOESM2_ESM.xlsx-GI0206005-GI0206023-Gencode_34_hugoSymbol

Paper: PMC11906592 (part 1 of 2)
